Source: Rummagene, which extracts columns of genes from supplementary tables. Genes are given as human symbols even where the study used another organism, and not in the table's order.

Genes (9): GAPDH, FTO, CBLL1, RBM15, WTAP, METTL3, YTHDC1, LRPPRC, ALKBH5
Column: 12920_2023_1751_MOESM1_ESM.docx-0-Gene_name
Caption: The extraction of total RNA was conducted using Trizol (Invitrogen, **1**)  Additional file 1

Paper: PMC10694893
